Gene lists read by software from the paper's tables and supplementary files (Rummagene). Names were converted to human gene symbols, whatever the organism studied; row order is not kept.

Genes (1323): A2M AASS ABCA1 ABCA2 ABCA6 ABCA8 ABCA9 ABCG1 ABHD17B ABHD2 ABHD3 ABTB2 ACACA ACAP1 ACAT2 ACSL3 ACTB ACVR1 ADAM10 ADAM19 ADAMTS19 ADAMTS4 ADAMTSL3 ADCK1 ADD1 ADGRL3 ADI1 ADIPOR2 AFDN AFMID AGAP1 AGBL3 AGMO AGTRAP AHDC1 AHI1 AHR AIP AK4 AK5 AKAP6 AKT3 ALCAM ALDH3A2 ALDH8A1 ALKBH7 AMD1 AMER2 AMOTL2 AMZ1 ANAPC10 ANAPC5 ANGPT2 ANK2 ANK3 ANKDD1B ANKIB1 ANKRD12 ANKRD17 ANKRD18A ANKRD36 ANKRD36B ANKRD36C ANKS1A ANKS1B ANKS6 ANKUB1 ANLN ANO2 ANP32A AOAH AOPEP AOX1 APBA2 APPBP2 APPL1 ARAP2 ARGLU1 ARHGAP1 ARHGAP12 ARHGAP21 ARHGAP24 ARHGAP30 ARHGAP5 ARHGEF2 ARID1B ARID2 ARID4B ARID5B ARL17B ARL3 ARL4A ARL6 ARL8B ARRDC2 ARRDC4 ASPA ASTN2 ATF3 ATF6 ATF7 ATG14 ATG4B ATG4C ATM ATP10B ATP11A ATP1A2 ATP1B1 ATP1B3 ATP2B4 ATP5PO ATP8A1 ATPSCKMT ATXN1 AUH AUP1 AUTS2 AVEN B2M BACH2 BAG3 BANP BAZ2B BBS2 BBX BCAS3 BCAT1 BCKDHB BCKDK BCL2 BCL2L14 BCL6 BCO2 BET1 BIRC6 BLZF1 BORCS8 BPTF BRWD1 BTBD7 C11orf65 C11orf96 C12orf56 C17orf67 C1orf122 C21orf91 C2CD2 C2CD5 C5orf24 C9orf153 CA2 CAB39L CADM2 CADM4 CALR CAMKMT CANX CAPN3 CARNS1 CAV2 CAV3 CAVIN4 CBFB CBR1 CBX6 CC2D2B CCDC102B CCDC117 CCDC146 CCDC15 CCDC191 CCDC59 CCDC85A CCDC88A CCDC91 CCNE2 CCNH CCP110 CCSER2 CCT3 CCT4 CD22 CD226 CD47 CD81 CD9 CDC14B CDH1 CDH11 CDH20 CDH26 CDHR1 CDK17 CDK18 CDK19 CDK6 CDK8 CDKL1 CDKN1B CDKN1C CELF1 CELSR2 CEMIP CEMIP2 CEP128 CEP41 CEP57 CEP85 CEP95 CEPT1 CERS2 CFAP161 CFL2 CFTR CGGBP1 CHADL CHCHD3 CHD6 CHD7 CHDH CHLSN CHORDC1 CHP1 CHRM5 CHST3 CIRBP CLASP1 CLASP2 CLDN11 CLDN12 CLDND1 CLEC16A CLMN CLTC CLUL1 CLVS1 CMTM5 CNDP1 CNOT2 CNOT6L CNP CNTLN CNTN1 CNTN2 CNTNAP3 COA1 COG3 COL10A1 COL18A1 COL6A6 COL9A3 COLGALT2 COMMD10 COMT COPG2 CORO1C CORO2B COX16 CPB1 CPEB1 CPEB2 CPEB3 CPOX CPQ CPSF6 CRB2 CREB5 CREBBP CREBRF CRELD1 CRLF3 CRTC3 CRYAB CRYBG3 CRYL1 CSMD3 CST3 CTNNA2 CTNNA3 CTSD CTSF CTTNBP2 CUL5 CUTA CXXC4 CYP51A1 CYP7B1 CYREN DAAM2 DACT3 DAPK2 DAZAP2 DBF4B DBNDD2 DCC DCTN2 DCUN1D1 DDI2 DDIT3 DDR1 DENND5A DGKH DHCR24 DHCR7 DICER1 DIP2B DIP2C DISC1 DLEU7 DLG1 DMTF1 DNAH1 DNAJA1 DNAJA4 DNAJB1 DNAJB11 DNAJB4 DNAJB6 DNAJC18 DNAJC2 DNAJC6 DNM1L DNM2 DNM3 DOCK1 DOCK10 DOCK3 DOCK4 DOCK5 DOCK9 DOHH DONSON DPH6 DPYD DPYSL2 DSCAML1 DSE DST DTD1 DTHD1 DTNB DUSP1 DUSP16 DYNC1I2 DYNC2LI1 DYSF DZIP3 EDC4 EDIL3 EEFSEC EFCAB11 EFCAB7 EFS EHBP1 EHMT1 EID1 EIF1 EIF3G EIF4G1 EIF4G2 ELF1 ELF2 ELL2 ELMO1 ELOVL1 ELOVL5 ELOVL7 ELP2 EML1 EMSY ENDOD1 ENO4 ENOSF1 ENOX1 ENPP2 ENPP4 ENTPD3 EPS15 ERBIN ERI1 ERMN ERMP1 ERRFI1 ESYT2 ETNK1 ETV5 ETV6 EVA1C EVI5 EXOC6B FA2H FADS1 FADS2 FAF1 FAM107A FAM120B FAM124A FAM13B FAM13C FAM171A1 FAM171B FAM174A FAM177A1 FAM178B FAM221A FAM222A FAM228B FAM53B FANCC FANCM FAR1 FAT4 FAU FAXDC2 FBXL17 FBXO11 FCHO1 FDFT1 FDPS FEZ1 FEZ2 FGFR2 FGGY FHIT FILIP1L FIS1 FKBP4 FKBP5 FKTN FMNL2 FMNL3 FNBP1 FNBP4 FNDC3B FNIP1 FOLH1 FOS FOXO1 FOXO3 FPGT FREM2 FRK FRMD4B FRMD5 FRY FRYL FSTL5 FTCD FUS FUT8 FUZ FXR1 GAB2 GABRB1 GADD45B GALM GALNT13 GALNT15 GAMT GANC GAREM1 GARNL3 GATAD1 GCNT1 GFAP GIPC2 GIPR GK5 GLDN GLIPR1L1 GLIPR2 GLUL GNA12 GNAI1 GNAI2 GNAO1 GNB4 GNG10 GNG7 GOLGA4 GOLGB1 GPCPD1 GPHN GPR135 GPR37 GPR62 GPX4 GRAMD2B GRB10 GREB1L GRIA4 GRM3 GSN GSTK1 GTF2H2 GTF2H2C GTF2H5 GTF2IRD1 GTF3A GUCA1B HADHA HADHB HAVCR2 HBS1L HCN2 HECW2 HERPUD1 HFE HGSNAT HHIP HIBCH HIP1 HIRIP3 HIVEP3 HMBOX1 HMGB2 HMGCS1 HNRNPA2B1 HNRNPDL HNRNPU HP1BP3 HPN HSD17B1 HSD17B4 HSD17B7 HSP90AA1 HSP90AB1 HSP90B1 HSPA1A HSPA1B HSPA2 HSPA4 HSPA4L HSPA5 HSPB1 HSPD1 HSPE1 HSPH1 IDI1 IFI16 IFIT3 IFT80 IGF1R IGSF11 IKZF2 IL17RB IMMP2L INF2 INKA2 INSYN2A IPO13 IQCK IQGAP1 IRAK2 IREB2 IRF9 IRS2 ITCH ITGAV ITGB8 IVNS1ABP IWS1 JADE2 JAK1 JAKMIP2 JAKMIP3 JAM3 JMJD1C KANSL1 KAT2A KCNH8 KCNIP3 KCNJ10 KCNK10 KCNMB4 KCTD2 KCTD8 KDM2A KHDRBS3 KIF13A KIF13B KIF19 KIF1B KIF5B KIF5C KIF6 KIRREL3 KIT KLF13 KLF15 KLF6 KLF9 KLHL32 KLRC3 KLRK1 KMT2A KRT10 LACC1 LAMP1 LANCL2 LARP6 LCOR LCORL LCP1 LDB3 LDLR LDLRAD3 LEPR LGR4 LGR5 LHFPL2 LIFR LIMCH1 LIPA LMF1 LONRF1 LPAR1 LRBA LRP2 LRP6 LRRC1 LRRC37A LRRC37A2 LRRC37A3 LRRC57 LRRC69 LRRC8D LRRTM3 LRRTM4 LSM12 LSMEM1 LTV1 LUC7L3 LUZP2 LYRM9 MAD2L2 MAG MAGI1 MAGI2 MAK MAN2A2 MANBA MANF MAP3K4 MAP3K7 MAP4K3 MAP4K4 MAP4K5 MAP7 MAPK8IP1 MAPT MAST4 MAU2 MAX MBNL1 MBOAT2 MCAM MDN1 ME1 MECR MEF2A MEIS2 MEST MET METTL25 MFN1 MGAT3 MGAT5 MIB1 MICALL1 MIDN MINK1 MITD1 MITF MKLN1 MLLT11 MMS22L MNAT1 MOB3B MOBP MOG MON2 MPC1 MPDZ MPHOSPH8 MRPL57 MRPS26 MRPS6 MSMO1 MT1M MT2A MT3 MTA3 MTBP MTCH1 MTDH MTHFD1L MTMR2 MTMR6 MTRR MTUS1 MTX2 MUL1 MVB12B MVP MXI1 MYCBP MYH15 MYO1D MYO1E MYO5A MYO6 MYOM1 N4BP2L2 NAALADL2 NALCN NAP1L4 NAPEPLD NASP NBEA NCAM1 NCAM2 NCBP3 NCOR2 NDE1 NDRG1 NDRG2 NDST1 NDUFA3 NDUFAF5 NDUFAF6 NDUFB8 NECAB1 NEDD9 NEK3 NENF NEO1 NFASC NFE2L2 NFIA NFIB NFKBIA NFKBIZ NFRKB NHLRC3 NIPAL3 NKAIN2 NKD1 NKTR NLGN1 NOCT NOL4L NOP53 NOP58 NOVA1 NOX4 NPAS3 NPC1 NR3C1 NRBP2 NSMCE2 NSUN3 NT5DC1 NTRK2 NUBPL NUF2 NUFIP2 NUP210L NUP93 OCIAD1 OCLN ODC1 OGA OGFOD1 OLA1 OLIG1 OLIG2 OPALIN OR2L2 OR2L3 OR2L5 OSBP2 OTUB1 OTUD7B P3H2 P4HA1 P4HA2 P4HA3 PACS2 PADI2 PAN3 PAPOLA PAQR4 PARD3 PARP9 PBX3 PCBP4 PCDH7 PCDH9 PCGF5 PCNX1 PCSK5 PCSK6 PDCD7 PDE1C PDE4B PDE4D PDE5A PDE7A PDE8A PDIA3 PDIA4 PDIA6 PDK4 PDLIM3 PEBP1 PER1 PER3 PEX5L PFDN1 PGBD5 PHACTR3 PHF19 PHF20L1 PHGDH PHIP PHKB PHLDB1 PHLPP1 PHYHIPL PICALM PIGC PIGU PIK3C2B PIK3C3 PIM3 PIP4K2A PIP5K1B PKD1 PKD2L2 PKP4 PLAAT3 PLCL1 PLD1 PLD5 PLEKHG1 PLEKHG3 PLEKHH1 PLOD3 PLPP1 PLXDC2 PLXNB1 PMP2 PMPCB PNISR PNPT1 POLR2G POLR2I PON2 POU2AF1 PPA1 PPFIBP2 PPP1R12A PPP1R12B PPP1R14A PPP1R16B PPP1R21 PPP1R36 PPP1R9A PPP2R2B PPP2R3A PPP2R3C PRDX2 PREX2 PRIMA1 PRKCA PRKCE PRKD1 PRMT2 PRNP PROCR PRR18 PRR5L PRSS48 PRTFDC1 PSAP PSEN1 PTAFR PTGES3 PTK2 PTMA PTPN4 PTPRD PTPRJ PTPRK PTS PTTG1IP PUS7 PWWP2A PXK PXMP4 PZP QDPR QKI QTMAN RAB30 RAF1 RAI1 RALGAPA1 RALGAPA2 RAP1GDS1 RAPGEF6 RASA1 RASAL1 RASAL2 RASSF2 RASSF8 RBM25 RBM48 RBMS3 RBP1 RBP7 RBPJ RCAN2 RDX REEP3 RERE RETREG1 REV1 REX1BD RFFL RFX3 RGCC RHOB RHOG RHOQ RHOU RICTOR RNASE1 RNASEK RNF103 RNF130 RNF169 RNF181 RNF220 ROBO1 RPL11 RPL18 RPL19 RPL26 RPL27A RPL28 RPL30 RPL35A RPL37A RPLP1 RPLP2 RPS12 RPS15A RPS17 RPS19 RPS2 RPS21 RPS23 RPS25 RPS27 RPS29 RPS6KA1 RPS8 RPS9 RPSA RRAGD RRAS2 RRBP1 RSRP1 RTKN RTN3 RTN4 RUFY1 RUFY2 RUFY3 S100A1 S100A13 S100A6 S100B S1PR5 SAMD12 SAMD4A SAMD4B SAMHD1 SARAF SASH1 SBF2 SC5D SCAPER SCARB2 SCART1 SCD SCD5 SCEL SCGB2B2 SCLT1 SCOC SCUBE3 SDF2L1 SEC14L5 SEC62 SELENOK SELENOP SELENOW SEM1 SEMA3B SEMA3C SEMA4B SEMA4C SEPTIN2 SEPTIN4 SEPTIN7 SEPTIN8 SERF2 SERINC1 SERINC5 SESN1 SESN2 SF3B1 SGCZ SGK1 SGK3 SGMS1 SGMS2 SH2D6 SH3D19 SH3GL3 SH3TC2 SHISA4 SHOC1 SHTN1 SIK3 SIRT2 SLC12A2 SLC13A3 SLC13A4 SLC16A1 SLC16A4 SLC1A2 SLC22A23 SLC24A2 SLC25A13 SLC25A48 SLC31A2 SLC35D2 SLC35E4 SLC38A1 SLC38A2 SLC38A9 SLC39A11 SLC3A1 SLC44A1 SLC48A1 SLC4A5 SLC5A11 SLC5A3 SLC6A15 SLC6A6 SLC6A9 SLC9A9 SLC9B1 SLCO3A1 SLF2 SLX4IP SMAD4 SMARCC2 SMG1 SMYD3 SNCA SNTA1 SNX30 SORBS1 SOWAHA SOX5 SOX8 SPARCL1 SPATA22 SPATC1L SPDYE1 SPIRE1 SPOCK1 SPOUT1 SPRED1 SPRED2 SPRY2 SPSB1 SPTBN1 SPTLC2 SQLE SQSTM1 SRCIN1 SRD5A3 SRP14 SRRM1 SRSF5 SRSF6 SSH2 SSPN ST18 ST3GAL6 ST6GALNAC3 STAG3 STARD10 STARD13 STARD4 STARD7 STAT3 STIP1 STK3 STK31 STMN1 STRIP1 STRN STX16 STXBP3 SUGT1 SUMO2 SUN2 SVEP1 SVIP SWI5 SYCP2L SYNC SYNDIG1 SYNJ2 SYT11 SYTL2 TACC1 TAF11 TAFA4 TAGLN3 TANC2 TASOR TATDN1 TBC1D12 TBC1D23 TBCE TCF12 TCF4 TDP1 TECPR2 TEF TEX261 TF TFEB TGOLN2 THAP7 THEMIS TIA1 TIAL1 TIAM2 TJP1 TJP2 TLE4 TLK2 TMBIM1 TMBIM4 TMBIM6 TMC7 TMED10 TMED7 TMEFF1 TMEFF2 TMEM123 TMEM125 TMEM144 TMEM151A TMEM165 TMEM168 TMEM178B TMEM235 TMEM254 TMEM258 TMEM64 TMEM98 TMTC3 TMTC4 TMX1 TMX4 TNKS TNNI3K TNPO1 TNRC6B TNRC6C TOB1 TOB2 TOP1 TP53TG5 TPD52 TPD52L1 TPPP TPRG1 TRA2B TRABD TRAPPC9 TRIM2 TRIM59 TRIM66 TRMT11 TRPM6 TRPS1 TSC22D4 TSGA10 TSHR TSPAN5 TTBK2 TTC23L TTLL11 TTLL7 TTYH1 TUBA1A TXNIP TXNRD1 TYMS UACA UBA6 UBAP1L UBE2D3 UBE2E2 UBE3A UBE4B UBL3 UBR3 UGGT2 UGT8 UHRF1 UMAD1 UNC5C UNC79 USF3 USP24 USP31 USP32 USP47 USP53 UTP23 VAMP1 VAMP3 VAPA VPS13B VPS35L VSIG10 VWA5A VWA8 VWF WAC WASHC5 WDFY3 WDPCP WDR26 WDR7 WDR88 WIPF1 WIPF2 WIPI1 WNK1 WSB1 XBP1 XPA XPO1 XRRA1 YEATS2 YPEL1 ZBED5 ZBTB1 ZBTB16 ZBTB20 ZBTB37 ZBTB38 ZBTB44 ZC3H13 ZC3H6 ZCCHC2 ZCCHC24 ZCCHC8 ZDHHC2 ZDHHC20 ZEB2 ZFAND3 ZFAND6 ZFHX2 ZFPM2 ZKSCAN1 ZMIZ1 ZMYM2 ZMYND8 ZNF135 ZNF160 ZNF189 ZNF24 ZNF280D ZNF292 ZNF33B ZNF347 ZNF365 ZNF397 ZNF407 ZNF415 ZNF438 ZNF451 ZNF462 ZNF493 ZNF506 ZNF518A ZNF536 ZNF608 ZNF609 ZNF627 ZNF638 ZNF652 ZNF692 ZNF704 ZNF708 ZNF738 ZSWIM6 ZZEF1
Column: ALZ-22-e71053-s001.xlsx-oligodendrocytes-genename

Genes (732): AAK1 AASS ABCB6 ABCG1 ABHD2 ABHD3 ABTB2 ACAT2 ACTB ACTG1 ADARB2 ADD3 ADGRB3 ADGRG1 ADGRL3 ADIPOR2 ADRA1A AFAP1L2 AFF1 AGAP1 AGBL5 AHSA1 AKAP12 AKAP19 AKAP7 AKAP9 AKNAD1 AKT3 ALCAM ALDOC ALK AMZ1 ANGPT2 ANK2 ANK3 ANKRD11 ANKRD17 ANKRD26 ANKRD55 ANKS1B ANKUB1 ANO4 AOPEP APCDD1 APOL6 APP APPL2 ARAP2 ARGLU1 ARHGEF4 ARL17A ARL17B ARL4C ARNT2 ARPP21 ASAP1 ASB3 ASCC3 ASH1L ASTN2 ATG16L2 ATP10B ATP13A3 ATP13A4 ATP2B1 ATRNL1 B2M B3GAT2 BAALC BBS2 BBS9 BCAN BCAS1 BCHE BCL2L14 BCR BEAN1 BEST3 BRINP3 BRSK1 BTD C16orf95 CA10 CA11 CABLES1 CACNA1D CACNG8 CALCRL CALM3 CALR CAMK2A CAMK2D CANX CAPN7 CAV3 CCDC18 CCDC59 CCDC88A CCND1 CCNY CCSER1 CCT4 CD63 CD81 CDC37 CDC42BPA CDH10 CDH13 CDH20 CDK6 CDKL1 CEND1 CEP85L CES4A CHD7 CHD9 CHL1 CHST11 CHST3 CHSY1 CLASP2 CLSTN2 CMC2 CNOT2 CNTN1 CNTN3 CNTN4 CNTNAP2 COL4A3 COL4A4 COL5A3 COL9A3 COPS9 COX6A1 CPLX2 CPSF6 CREB5 CREG2 CRISPLD2 CRLF3 CRY1 CSMD3 CSRNP3 CST3 CTBP2 CTNNA3 CTTNBP2 CXXC4 CYFIP2 CYP51A1 CYP7B1 D2HGDH DBI DCAKD DCC DCLRE1C DDHD2 DDIT4 DDR1 DDX18 DECR1 DENND1B DENND4A DGKG DGKH DHCR24 DIP2C DLG2 DLGAP1 DNAH11 DNAJA1 DNAJB1 DNAJB4 DOCK5 DOCK9 DOK6 DPP6 DPY19L1 DRAP1 DRG1 DSCAM DSCAML1 DUOX1 DUSP6 EDIL3 EEF2K EFCAB13 EGFR ELF2 ELL2 ELMO1 EML4 EPHB1 EPN2 ERBB4 ERCC6L2 ERP44 ESRRG EVA1C FAF1 FAM110B FAM13A FAM20C FAM222B FBXO31 FCHSD2 FDFT1 FDPS FER FGF1 FGF12 FGF14 FGFR1 FGFR3 FHIT FILIP1L FKBP5 FLRT3 FMNL3 FN1 FNDC3B FOXJ3 FRMD4B FTH1 FXR1 GAB1 GABRB1 GABRB3 GADD45A GALNT13 GLCCI1 GLIS3 GNA12 GNG7 GNL1 GNPTAB GOLGA8A GOLGA8B GPC6 GPR162 GPR37L1 GRAMD2B GRIA1 GRIA2 GRIA4 GRID1 GRID2 GRIK1 GRIK2 GSTK1 HAP1 HBP1 HDAC4 HECW1 HERC6 HGSNAT HIBCH HIF3A HIP1 HIP1R HMBOX1 HMGB1 HMGCR HMGCS1 HOOK2 HP1BP3 HS6ST3 HSP90AA1 HSP90AB1 HSP90B1 HSPA1A HSPA4L HSPA5 HSPB1 HSPD1 HSPE1 HSPH1 HTRA1 ICA1 ID2 IFI44 IFI6 IFIT1 IGSF21 IGSF9B IKZF2 IL1RAP IL6ST ILK INSIG1 INSYN2A IRF9 ITGB8 ITM2C ITPKC JMJD1C KANSL1 KANSL1L KAZN KCNC1 KCND2 KCND3 KCNH1 KCNH5 KCNH8 KCNIP1 KCNIP3 KCNIP4 KCNMB2 KCNMB4 KCNN3 KCNT2 KCTD3 KCTD8 KHDRBS2 KHDRBS3 KIAA1217 KIF13A KIF19 KIF26B KIF5A KLRC2 KLRC3 KLRK1 KMT2A KMT2C LAMP1 LDLRAD3 LDLRAD4 LEPR LGALS3BP LGR5 LHFPL3 LHFPL6 LIFR LIMA1 LMBRD1 LONRF1 LPL LRATD1 LRP1 LRP1B LRP4 LRRC37A2 LRRC4C LRRC7 LRRC8D LRRN1 LRRTM3 LRRTM4 LSAMP LSS LUC7L3 LUZP2 LZTS3 MACF1 MACROD2 MAF MAGI1 MAK MALRD1 MAML2 MAP1A MAP1LC3B MAP2 MAP2K6 MAP3K1 MAP4K5 MAPK10 MAPKAP1 MAPT MARCKS MBD3 MCAM MCTP1 MED12L MED13L MEGF11 MEIS2 MERTK METRN METTL25 MFSD6 MGLL MIDN MKLN1 MMD2 MMP16 MON2 MROH9 MRPS6 MSMO1 MT1E MT1M MT1X MT3 MTERF1 MTX2 MYO10 MYO9A MYRFL MZT2B NACA NAV1 NAV2 NAV3 NCAM1 NCAM2 NCKAP5 NCOA1 NEBL NEFL NEFM NEGR1 NFAT5 NFKBIA NHSL1 NKAIN3 NLGN1 NLK NPAS3 NPL NPTX1 NR1D2 NR3C2 NRCAM NRIP1 NRXN1 NSD3 NTM NTN1 NUDC OLIG1 OLIG2 OMG OPCML OSMR P2RX7 P4HA1 PAPOLA PARD3 PARP9 PBX3 PCCA PCDH15 PCDH20 PCDH7 PCDH9 PCGF5 PCLO PCM1 PCSK2 PDE4B PDE4D PDE7B PDE8B PDGFRA PDIA3 PDK4 PDXP PDZD2 PDZRN4 PEAK1 PELI2 PER2 PER3 PFDN5 PHACTR3 PHACTR4 PHF21B PHYHIPL PIK3CA PIK3R1 PINK1 PIP4K2A PITPNC1 PLAAT1 PLCL1 PLEKHM2 PLIN5 PLPP4 PLPPR1 PLXDC2 PMP2 PNMA2 POLE2 POU6F2 PPM1B PPM1E PPP1R12A PPP2R2A PPP2R2B PPP3CC PPP6R3 PPT1 PRKCA PRKG2 PRKN PROM1 PRR5L PRRX1 PRSS48 PRTFDC1 PSD3 PSMC1 PTGES3 PTK2 PTMA PTN PTPRD PTPRE PTPRG PTPRM PTPRT PTPRZ1 QKI RAB10 RAB11A RAB31 RAB3IP RASA1 RASSF4 RBFOX2 RBM26 RBPJ REV3L RFTN2 RFX3 RFX4 RGCC RHBDL3 RIMS1 RIMS2 RNF150 RNF157 RNF169 RNF187 RNF20 RNPC3 RORA RPL10A RPL13A RPL15 RPL19 RPL24 RPL31 RPL34 RPL35 RPL35A RPL37 RPL37A RPL4 RPL7 RPS15 RPS15A RPS19BP1 RPS2 RPS6 RPS6KA2 RPS7 RXRA S100B SAMHD1 SASH1 SBF2 SCD5 SCG3 SCN1A SCRG1 SEM1 SEMA5A SEMA5B SEPTIN3 SEZ6L SFPQ SGCE SGIP1 SGK1 SHISA6 SHOC1 SIK3 SIPA1L3 SLAIN1 SLAIN2 SLC10A7 SLC1A3 SLC22A17 SLC22A3 SLC24A3 SLC24A4 SLC26A2 SLC35D4 SLC35F1 SLC35F5 SLC44A1 SLC44A5 SLC4A10 SLC6A17 SLC9A9 SMC6 SMDT1 SNED1 SNN SNTG1 SORBS1 SORCS1 SOX13 SOX5 SOX6 SOX8 SPARCL1 SPART SPATA6 SPDYE3 SPG7 SPOCK1 SPOCK3 SPPL2B SPRED1 SPRY4 SQLE SREBF2 SRGAP3 SRSF5 SRSF6 ST13 ST6GAL1 STAG3 STAT1 STAT3 STIP1 STK3 STK32A STK33 STXBP6 SUGT1 SULF2 SUMF1 SUPT3H SYCP2L SYT11 TAB2 TACC2 TAFA1 TANC1 TBCB TEK THBS2 THRB TIMP3 TK2 TLE1 TLN2 TMEM100 TMEM108 TMEM132B TMEM132C TMEM132D TMEM14B TMEM272 TMSB10 TNK2 TNKS TNR TNRC6A TNRC6B TNS3 TOB2 TOMM7 TOX TPCN1 TPI1 TPST1 TRA2A TRAF4 TRHDE TRIB2 TRIM44 TRIM9 TRIO TRMT10B TRPS1 TSPAN5 TSPYL4 TTC28 TTC6 TUBA1A TVP23C UBALD2 UBAP2 UBASH3B UBE2E2 UBR2 UBR3 UCHL1 UGDH UHRF2 UNC5C UNC5D UNC80 UQCRB USP54 UST UTP23 VCAN VEGFA VSIG10 VSNL1 WASHC3 WDFY3 WWOX XKR4 XRN1 XRRA1 XYLT1 ZBTB16 ZBTB20 ZBTB7C ZCCHC14 ZCCHC24 ZEB1 ZEB2 ZFP36L2 ZMYND8 ZNF277 ZNF365 ZNF462 ZNF551 ZNF608 ZNF638 ZNF704 ZSWIM6
Column: ALZ-22-e71053-s001.xlsx-opcs-genename

Genes (43): ASTN2 ATP2B1 ATRNL1 C2 CADM2 CIRBP CLIP3 CNTNAP2 DLG2 DPH6 EPHA6 ETV5 FAM135B FGF14 GNAS GRIK3 HOMER1 HS6ST3 HSP90AA1 HSPH1 INA JUNB MSMO1 MTUS2 NEGR1 NLGN1 NR4A1 OR2L2 OR2L3 PAPOLA PTMA RPL27A RPS27A SEM1 SNX31 SPRED1 SPRED2 SUGT1 SYT1 TCF4 UBR2 ZIM2 ZNF638
Column: ALZ-22-e71053-s002.xlsx-common_neurons-genename

Genes (110): ADGRL3 ANKUB1 ASTN2 ATP2B1 ATP2C1 ATRNL1 BCL2 BRINP3 C2 CADM2 CCDC59 CDKL1 CHDH CIRBP CLASP2 CLIP3 CNTN1 CNTNAP2 CSMD3 CYP51A1 DIP2C DLC1 DLG2 DNAJB1 DOCK4 DPH6 DPP10 EPHA6 ETV5 FAM135B FGF14 FKBP5 FMNL3 GABRB1 GALNT13 GNAS GOLGA4 GRIK3 HMGCS1 HOMER1 HPSE2 HS6ST3 HSP90AA1 HSP90B1 HSPA1A HSPA4L HSPH1 IGF1R INA JUNB KANSL1 KAZN KIF13A MRPS6 MSMO1 MTUS2 NCAM2 NCKAP5 NEGR1 NFIA NKAIN2 NLGN1 NPAS3 NR4A1 OLIG2 OR2L2 OR2L3 P2RY12 P2RY14 PAPOLA PCDH9 PDE4B PDE4D PEBP1 PFKFB3 PLCL1 PLSCR1 PPP3CA PSAP PTGES3 PTMA PTPRD PTPRE RPL11 RPL27A RPL28 RPL32 RPS27A SEC14L1 SEM1 SIK3 SNX31 SOX5 SPRED1 SPRED2 SUGT1 SYT1 TAFA1 TCF4 TNR TPST1 TRPS1 UBR2 UNC5C ZBTB16 ZEB2 ZIM2 ZNF280D ZNF638 ZSWIM6
Column: ALZ-22-e71053-s002.xlsx-common_multiplecelltypes-genename

Genes (60): ARPP21 ATP5ME CAPNS1 CARNS1 CLDND1 CNTN3 CPEB4 CPLX1 CX3CR1 DCLK1 DNAJB4 DNAJC3 ERBIN FBXO31 FOS FOXP1 FXYD6 GNG7 GPR37 GRIA2 HAMP HHIP HMGB1 HRH2 KCNMB2 LIFR LUZP2 MAF MAP7 NCBP2AS2 NDUFA3 NDUFB7 NR4A2 NRG3 NRXN1 NUDT3 PCLO PIGL PIP4K2A PMP2 PPP1R14A PRNP PTPRZ1 RPL18A RPL37 RPL38 RPS15A SAMHD1 SELENOP SEMA5A SGK1 SH3RF3 SLC2A3 SLC39A14 SNAP25 SORBS1 TBCB TRHDE TSPYL1 XYLT1
Column: ALZ-22-e71053-s002.xlsx-unique_top10-genename

Genes (56): ATF3 BCL6 CAMTA1 CENPB CSRNP1 CUX2 DACH1 EGR1 EGR2 ETV1 FOS FOXP1 GTF2B HES1 HIF1A HIVEP3 HMGN3 IKZF2 L3MBTL4 MAF MTERF1 MXD1 NFAT5 NFIB NFIX NR2E1 NR3C2 NR4A2 PPARD RFX2 RUNX2 SETBP1 SOX6 SREBF2 TET3 TFDP2 THRA THRB TSC22D1 TSHZ2 XPA ZBTB20 ZBTB44 ZBTB7A ZNF213 ZNF292 ZNF385D ZNF44 ZNF483 ZNF506 ZNF680 ZNF706 ZNF800 ZNF804A ZNF814 ZNF846
Column: ALZ-22-e71053-s002.xlsx-unique_top20TF-genename

Paper: PMC12895379 (part 2 of 2)
